Paper: PMC10676380
Source: Rummagene, which extracts columns of genes from supplementary tables. Genes are given as human symbols even where the study used another organism, and not in the table's order.

Column: 41598_2023_48277_MOESM1_ESM.xlsx-Sheet1-Unnamed_0
Caption: the two herbs can play a modulating role on the core target. (See attached **Supplementary information**)  Supplementary Information
Genes (10): AKT1, EGFR, ESR1, GAPDH, MMP9, PPARG, PTGS2, SRC, STAT3, TNF
